Paper: PMC6615177 (part 1 of 2)
Gene lists read by software from the paper's tables and supplementary files (Rummagene). Names were converted to human gene symbols, whatever the organism studied; row order is not kept.

Column: 12864_2019_5940_MOESM4_ESM.xls-microRNA_Target-IBV_stimulated_different_expressed_miRNAs_target_genes
Caption: using the MicroRNA Target Prediction and Functional Study Database (miRDB) and TargetScan. We forecasted 12**4**  The target gene of differentially expressed miRNAs in IBV-stimulated avian BMDCs and their GO and KEEG analysis. (XLS 223 kb)
Genes (1500): TET1, PRDM16, ONECUT3, BBS12, TPST2, SLC49A4, PIGO, SLC5A1, ACSS2, SH3BGRL3, TTC1, N4BP2L2, CDYL2, NUDT9, PDCD4, HS3ST2, TMEM233, CDC5L, GPR146, UPK1B, RAD54L2, MMP16, KRT23, ARL15, PIGZ, DCTN5, MBTPS2, RNF2, NLGN4Y, XRCC5, SUV39H2, GLIS2, SLC38A10, BCAS3, ARFGAP1, IPMK, SRD5A1, CDCA7L, B3GALT6, AFAP1L2, UTY, KANK1, DEXI, UGGT1, INO80D, VLDLR, WDR1, HIPK2, HNRNPK, TJP1, SMARCD1, GPR107, ROBO2, REEP1, SLC39A6, ZC3H6, FUNDC2, LARP4, HELB, INPP5K, DCUN1D1, LYPLA2, ARHGAP24, NDP, CTHRC1, CLVS1, TMEM139, SKIC3, CADM2, PROSER1, FAM168B, MYO7B, EVX2, PROS1, LCMT1, INSIG1, SEC62, ACVR2B, DGKQ, JAKMIP2, KCNJ16, NSF, TNFAIP1, FOXP2, VAV3, SLC4A9, TOR1B, INTU, MPRIP, UCN3, TMEM144, RRAS2, ARHGAP20, ZBTB11, KLF3, GLUD1, AHCYL1, SIM2, NXPE3, HRH1, APC, CEP85, DMD, POU1F1, DENND4C, SLC26A9, SKI, EPC1, CNIH4, BNIP3L, SWAP70, PAG1, FOXF1, SPAG9, PI15, PPM1B, FAM120A, GMPS, ECSCR, TBX22, ESM1, CNKSR2, NEK6, CCDC13, COL4A6, SMIM21, LRRC31, NUFIP2, TTC28, CLRN1, STK40, MYO1E, RALB, TCF12, NF1, RABGAP1, METAP2, ADAM10, NOL4L, BAZ2B, HYCC1, TTLL7, HENMT1, TRPC4, SBNO1, AMOTL2, DLGAP2, MFSD11, INPP5E, H2AZ1, TCF3, DHRS3, ENTPD4, ENTPD1, IPCEF1, HMGA2, MEGF10, ZDHHC21, GSK3B, RASL11B, FAM180B, PAWR, TMEM72, RBM14, ITM2A, ARHGEF7, BMP3, FRMD4A, NID1, PLCB1, UTP18, ABCD3, CELF1, USP33, USP9X, KCTD5, SLC38A2, ELF2, CYP26C1, PRKCE, FBXL4, GMFB, RALGPS1, RNF17, ATXN7, USP7, ATAD5, CAPZA1, TP53BP2, GAREM1, PCGF5, TMEM215, MCTP1, MSTO1, PLA2R1, RAPGEF6, STRN3, LMO4, PGP, HSD3B7, PLEK2, TMEM178B, ATRNL1, EEIG2, UHMK1, CNP, PIK3IP1, KRT7, TMEM69, TANC1, FDFT1, CENPO, EI24, CASKIN1, CHCHD3, SLC4A10, USP34, FRMD5, TMEM121, KCNA4, GCOM1, H6PD, UPF2, AP4E1, ARHGAP21, SPOCK1, EME1, CCDC88A, DCBLD1, LRP12, MPHOSPH9, SMAP2, KCNA2, ATP8A1, TMEM120B, ASB3, NCAM2, ERC1, OR14L1, EPB41L1, ARHGEF12, DCTD, CDK19, GUCY1A1, BMPR1B, NRIP1, JAG1, QTMAN, TENT4A, SORL1, CTCF, CALML4, TMEM41B, STEAP2, MIF4GD, NTRK2, WIPI2, SMAD2, CEP97, ERLIN1, DHRS7B, PLEKHM3, ACOT4, FIGN, FGF9, CIT, CYB5B, FBN1, ABCB11, CEP128, PLEKHA5, MAPK1IP1L, KCTD2, GPHN, IREB2, RHOG, NPC2, ADAMTS17, INPP4A, FAM169A, IQGAP2, KCNA1, ITGB1BP1, CDC42SE2, XYLB, AP1AR, LRP4, ADGRB1, ZNF385B, AFF4, RIMS1, HTR4, ATP2C1, IGF1, SOX5, NUDT4, CLDN2, CREG2, FTO, PHF2, ANKRD60, GLRX, CHAC2, EZH1, UBA2, PIGG, ICE2, MYEF2, KAT2B, CD2, JPH1, CRLF3, PIP4K2B, CASP2, FMO4, LIN52, SOS1, DNALI1, WDFY1, PDCD1LG2, KALRN, CCDC30, DOCK9, CALM2, ELAVL2, RNMT, DLX6, IPO8, AMMECR1, CNOT1, CMTM4, UBLCP1, AP1G1, PSMD14, FST, TAF1D, EPS8, ZFHX3, TRIM33, IRF2, NPAS3, MAP7D3, SHPRH, PTPN1, RRM2B, ITSN1, PRMT9, SHISA6, SSPN, LIN7C, PTPRJ, SRRM3, PTPRB, HNRNPDL, ZNF704, KIAA1143, TNRC6C, NDST1, SMAD7, PPP1R21, LINS1, STK32B, SLC9A7, SURF4, LRRC70, DNM1, TRAPPC6B, LIFR, BIK, MEF2C, TGFB2, NFE2L1, CDH2, TENT5A, MTMR12, VAPB, FXYD6, TMLHE, BRWD3, PAQR3, HMGN1, PLEKHO2, PTBP1, PPIP5K2, NUCKS1, SLC35A4, NPR3, DMTF1, SLC35B1, ANAPC10, VGLL3, GALNT12, TEAD1, RASSF2, SLC25A19, MAP7, PHF6, CHST11, ADIPOR2, ZMYND11, RAB3C, GALNT17, GRHL2, PCDH7, CACYBP, XRN1, DLEU7, CNOT6, GLIPR2, BBX, LHPP, FREM1, HEPACAM2, SUMO1, UGP2, LMLN, CNKSR3, ABL2, G3BP2, HOXB7, BCL11B, GNB1L, NR2C2, HARBI1, LANCL3, RBM24, DDI2, SRSF1, PTPN4, ZBTB46, ADNP, SHANK2, WDR20, RHBDL3, HEXD, DNAJA2, AMD1, RBPJ, TBC1D2B, LRRN1, FBXO30, DENND11, LRATD1, STON2, PHF20L1, MON2, ACSS1, TRPV3, COQ10B, BOD1L1, KIF21A, ANTXR1, BNC2, FSBP, SLC35E2B, FBXO33, GRB10, NOVA1, GABRA1, SGSM1, ILRUN, PPP4R3A, DIP2B, MYL10, SPECC1, DHX29, GALM, HNRNPH1, ASPHD2, MANEA, PTPN14, SCN5A, TRIB2, AQP4, TAF4, PTGR3, TIAM1, TBC1D7, SETBP1, SIK1, HS3ST1, STX11, MAN2C1, ZCCHC14, POMK, TRAFD1, SLC22A3, TUBGCP4, CAP2, RNGTT, RIN3, PCBP3, CTPS2, KCNJ2, LIMS2, GID4, CACNB2, DNAJC13, PGGT1B, SLC43A2, MAP1B, ZFYVE26, SPOCK3, PAFAH1B1, RCOR3, GPC3, DPH3, GALNT18, FSHB, CRIP2, RWDD1, ACER3, KCNK12, NMNAT3, ANKRD44, SLC18A2, SPPL3, DNAJB9, KCNK13, KCNG3, TASOR2, CDC42BPA, CYBRD1, G2E3, TXLNG, HAPSTR1, FZD3, FAM135B, BDH1, IGSF5, PREX2, RASGEF1B, ZNF618, TOLLIP, SETD3, WDR5, PLCB4, SLC71A1, XG, FRMPD4, CHIC1, PCMT1, ZNF292, ZEB1, STK24, HPS5, ENTPD5, TBC1D30, ZNF652, ULK2, MTMR4, SEC14L1, ARHGAP42, MEP1A, GDI2, PELI2, NR3C2, SFPQ, PPFIBP2, ADCY10, SP3, FAIM, ATP10A, GGT5, SNX13, CELF3, HIF1A, PHTF2, DENND6A, KLF4, RERE, OSGIN2, TNKS, GXYLT1, ARID1B, TMEM9, MAEL, KIAA0232, SYT14, TRPM7, SPIC, PIGF, FBXL3, PPM1K, NSUN3, ST6GALNAC3, SCAMP4, PTPN2, MARK1, CYYR1, FNDC3A, TCF7L2, LUC7L3, PSAT1, F11, SH2D4B, GRK5, TPK1, TSPAN9, BMP6, SYT1, HCFC2, ARHGAP17, DGKB, NFATC2, KHDRBS2, COX11, RHOBTB3, CNEP1R1, NEDD1, KNTC1, KCNK10, ATP2A2, NUP210, TMIE, SLC6A19, OPA1, CBX4, ANK2, ZNF827, UBR3, USH2A, FNDC5, SLC32A1, RBM25, LIMD2, TEX9, INSIG2, TAPT1, SOSTDC1, PRKAG2, PCDH17, SPOPL, RNF13, PRDM1, TOMM70, PASD1, TOP1, CROCC, FOXO1, AFF2, CRB2, PHF5A, MFSD2B, HAPLN1, TIPE3, ICMT, NSUN7, NEDD4L, CHID1, PDPK1, ACTBL2, LACTBL1, ARHGAP28, EHMT1, CSF2RB, PELI1, RAP2A, LIN7B, DUSP19, MBLAC2, VWA3A, NSMCE1, ACSL1, ASIC2, SYN3, LSM11, MLEC, COL5A2, SAMSN1, CKS1B, DYRK1A, SATB1, EIF3J, EDIL3, RC3H1, SORCS3, GABRB3, TTYH3, PLEKHA8, PPTC7, SLC9D1, GPC5, HDLBP, KCNC2, TAGAP, PIEZO2, RICTOR, PI4KA, UNC119B, ZBTB42, PDSS2, KCNMB2, GPR21, TRABD, PBLD, NUAK1, SKAP2, ITPRIPL2, ZMYND8, BNC1, BCL11A, KPNA4, DCAF10, FNDC1, PRCC, SGTB, CNOT6L, HCN1, ITCH, MSI2, SLC9A2, PPM1E, MACC1, DCUN1D4, SMURF1, TUBGCP6, GLRB, TWIST1, ADD3, AASDH, CAMLG, CEP350, KLHDC7A, PRUNE1, HMGCLL1, MCF2L2, PLPP3, ACHE, PDE7A, STAC, SMG6, UBQLN4, GPR85, XPO4, ZBTB44, MAP3K1, TTC39C, APPL2, DAPP1, TUBA4A, UBE2E3, ZNF521, KCNB1, ARHGAP5, EN2, ADRA2A, GLCCI1, CDK14, MUTYH, GALNT16, SLAIN2, FOXN2, MOSPD2, YTHDF3, ABCC1, NR0B2, SETD7, ADAM17, UBL3, MYH10, IPO5, STARD9, PLEKHA1, CCNT2, HIVEP2, YWHAQ, MYLK4, ATMIN, SYNRG, CLCN6, DLG1, SLC20A2, AMOT, PPP4R3B, CD86, FLNB, HEY2, TOP3A, DNAJC5, ITGB8, ZFHX4, SLTM, SLC30A6, MAP3K13, OSBPL8, MINAR1, SFXN4, PKNOX1, SORBS2, DBX2, GGT7, LRIF1, RPS27L, YAP1, B3GALT5, SERINC5, KIAA1217, MOSMO, CLIC5, FADS2, PRDM15, THAP5, PDK1, GAB1, ZNF628, GNAL, KRT80, SLC25A48, NUMB, ELMOD2, UBE2R2, UBE2W, PYCR3, ABCD2, ACVR2A, KLF5, FCHO2, TRAPPC9, ASPH, NSD2, RIC1, PDLIM5, JAG2, OPN3, RFC3, SON, PPME1, RILPL1, GUCY1B1, NHLH2, GGA3, BACH1, NTF3, ZSWIM6, OTUD4, GSAP, KIF24, WDR44, ATP2B1, ATPSCKMT, IGFBP5, NSDHL, CD200, ZPBP, WAC, FBXO11, SERTAD2, SOS2, ZNF384, CGGBP1, MED27, DNAJC6, TMEM135, MFAP3, MAL2, NFASC, ZNF148, MKX, TRIL, TBL1X, KMT2C, ZRANB2, SECISBP2L, CNTN4, SACK1F, SLMAP, ARRDC3, STK32A, GMEB1, POLQ, ATXN2, PKHD1, SOWAHB, CHPT1, ONECUT2, ERRFI1, HOXD1, LNPEP, STK38L, VASH1, ADRA1A, BMPR2, MDM4, CCR7, GMNC, GK, SGMS1, SPTBN1, TFB1M, ARHGAP31, RAB22A, HDAC4, TRAK1, PDS5A, PURA, DENND4A, STIM2, TMED2, TBC1D12, SNX29, SLC44A1, PTAFR, SPRED2, NCOR1, NFIA, EAF1, ETV6, SLC10A7, PFN2, WDTC1, TNRC6A, ASPNAT, EPC2, SP4, STK17A, ITPRID2, HIF1AN, RAMP1, CNTN6, ITGA9, AADAT, RNF141, SDF4, HNRNPA2B1, FAM110B, SHC2, ATP8A2, ANKRD50, SINHCAF, NME8, FBXL7, PAN3, SIAH1, CSDE1, CCDC50, RAB8B, SMURF2, SNCB, PIK3R1, CLSTN1, TRIM71, FAM107B, SARM1, CACNA1C, ADAR, AGGF1, NUP153, TNPO1, ADGRL2, RBFOX1, OPTN, SLC1A7, NFIB, PEX5L, PDE7B, TTC39A, PLCD3, PODXL, GIGYF2, SNRK, PNRC2, COL4A1, BEND6, ARHGAP15, PIKFYVE, MIER3, PRKG1, DSCC1, TMEM231, KLF6, NFATC1, AUTS2, PIK3R6, MRPS25, ATG7, CACNA1B, PHIP, CPEB1, PDYN, DIP2C, MAP3K7, ATF3, ARID2, GTF2A1, TENT4B, MAPK11, SUZ12, ST13, SNAP47, ERG, PDGFA, ZNF654, SPRY2, VPS50, ASCC3, BMX, BCL2L13, RBPMS, CACNA2D4, TPCN1, SYNJ1, CIAO2A, TJP2, KDM7A, KLHL38, HPCAL1, SH3D19, C6orf62, RELCH, CPEB3, ADAMTS20, NETO2, SGCD, ANKRD33B, CLOCK, MAST3, DPM1, ZYG11B, SGIP1, XPO5, LGR4, ARL5B, FAM167A, GRAMD1C, MINDY2, CHP1, UTRN, PRKN, ZDHHC8, MTA1, PBX3, TSC22D3, YBX1, XPR1, SLC2A11, RASA1, MBNL3, MB21D2, RUMY1, OXR1, SREK1IP1, TRERF1, TRIO, RAB14, GOLGA1, SMG1, DGKG, FKBP1A, LZTFL1, KCTD16, SLC9A3, MUC1, SH3BP2, TTR, HTR1D, KDM3A, CHD7, RBFOX2, SRPK2, COG5, RALBP1, TM9SF3, STYX, EBF3, DCN, TMCC3, MRPL57, IBA57, CYRIB, CD80, YOD1, DPH5, PHACTR2, PTCH1, AQP9, TMEM38B, GFER, ADAMTSL3, PRRG4, MFAP3L, NOXO1, LPGAT1, BHLHE41, PKIB, PLEKHM2, SLC9B2, PECAM1, WWP1, GTPBP1, TAB3, TMEM132C, IQGAP1, HIPK3, ZFPM2, KIAA0319L, RSPH10B, SLC33A1, SCML2, LRPAP1, TYW5, CSMD3, USP47, HYCC2, S100Z, DAP, MVB12B, WHAMM, PTK2, HMGN2, GLMN, MLLT3, KIF16B, MBNL1, ATOH8, ANP32E, RPF1, SLC6A15, PKN3, SC5D, TRAF5, DMXL1, ZXDC, MATN3, PDPN, NREP, ATP1B1, ASTN1, NKD1, PRICKLE2, HP1BP3, CDC14B, RUNX1T1, MAP3K8, SLC16A12, MIGA1, YPEL2, PDK3, ABI2, PAX6, ZFX, CSNK1D, NRG3, AKAP13, MAPK9, NECTIN3, NBEA, PPP3R1, BTBD8, GPT2, WTAP, ZDHHC2, NOC2L, SORCS2, ROMO1, EPHA10, GRIA2, GCLC, SNX24, TNFRSF11A, TSPAN13, ARHGEF10, RNFT2, FAR1, OSBPL6, DERL1, PRCP, PMM2, TRIM67, P2RX5, JAZF1, ITFG2, GPR180, CSGALNACT1, WAPL, DICER1, PLAG1, TOX3, BAIAP2, TSSC4, ZCCHC10, MN1, HLCS, TMEM125, B3GALNT1, PGRMC2, RNF149, XPC, PATJ, BTG1, PTPN9, AFDN, AKAP1, GPBP1, DCDC2, CRTC1, DGKE, CELF2, MFSD1, CTDSPL2, PIK3CD, TSKU, KDM6A, UBE2D3, MCF2, DENND5B, GJA5, CELF6, GSPT1, ABTB2, BTBD9, CLINT1, PTPRD, KHDC4, PRP4K, TRIAP1, TPCN2, CACNA1D, NFXL1, INSC, DHCR24, MOB1B, CELF4, DENND5A, LSM6, PPM1F, PHF14, UNK, CALD1, PRAG1, SAP30L, FAM110D, QKI, ZBTB47, EYA4, TMEM114, FAM53A, EFR3B, COL6A3, SYBU, NELL2, FAM114A1, KL, AGFG1, SNX2, ZFYVE21, EIF2AK4, ZNF608, TIPIN, ALX1, SPIN1, HGFAC, ADGRL3, RNF146, NUDT6, POU2AF1, KCNE4, RWDD3, DNM3, ATG2B, SLC6A2, DDX3X, APOBEC2, PROX1, CAMTA1, PRKCQ, TPR, EXTL2, RAP1B, SLC4A7, FGF14, FLT1, SHISAL1, SLC6A13, EIF4E, GOLM1, SOX6, RORA, RNF152, PCGF3, DAB2, APCDD1, XPO1, ABHD2, FAM3B, TRHDE, ADSS2, SMNDC1, BICD1, LGALSL, USP46, CDH6, STAU1, ORMDL3, RGS8, ATP6V1A, FOXN3, DTNA, NHS, LRRC8B, GP9, SPART, NDUFS4, SETD1B, MEIS1, SLC38A6, KRT3, AKNAD1, PANK1, FAM180A, FAM199X, UBFD1, STAG2, ZFYVE1, TM9SF4, SRGAP1, ZBTB10, RASGRF2, VPS39, KRIT1, RAB10, GALNT10, NAA30, TCEANC2, ITIH5, SLC26A7, TNRC6B, NAA25, ZEB2, CTTNBP2NL, GABRG3, GAS7, DNAJC16, GPATCH2, P2RY2, SLC26A2, PTPRS, KAT6B, HNRNPU, SACM1L, RBM18, NAPEPLD, ARAP2, GPC6, RD3, DUSP22, FAM76B, CGNL1, BMP5, GPR26, DENND3, DYNC1I2, DSG2, GRAMD2B, ARFGAP2, NECAB3, TMEM87A, ELMO1, NOXA1, MOCOS, TGFBI, EML4, ZC3H12C, AKAP6, CHRNA7, CUX1, ENC1, FAM91A1, PTGR2, ANXA5, SAMD4A, NFATC3, POFUT1, TGFBRAP1, GALNT15, RBM27, FADD, PPP1R3B, NADK, USP42, FEM1B, CD164, TMEM52, ARHGAP12, KCNQ5, BMPR1A, PRELP, BIVM, RBM47, FNIP2, LY86, CXADR, RELL1, RAB2A, KCTD7, PPP2R2A, PSD3, RAB18, ANKFN1, BTG2, SH3RF3, TARDBP, EIF5A2, NEK3, DIXDC1, CCAR1, RBMS3, PPP1R16B, GRB14, RFLNB, KPNA1, FNDC3B, PPIG, FBXO28, CMTM3, INPP5A, ANP32B, TBC1D8B, HIBCH, DCBLD2, BACH2, CAMK1D, PDXK, RALGPS2, SV2C, CLTRN, CRABP1, E2F5, RHOA, XKR6, NEXMIF, PITX2, CRAMP1, DNER, ACTR3B, MANSC4, CREB5, RAB35, GABRB2, ALAS1, USP24, ZNF302, CLCN4, MOXD1, TMED10, GRK3, PCNP, BCAT1, KBTBD8, NLGN4X, KCNMA1, TSPOAP1, LACC1, C2CD2, GNAQ, GET4, PAFAH1B2, WASL, SYNCRIP, INPPL1, CCPG1, PCDH9, MAP3K3, FRS2, SAMD8, MLLT10, CREBRF, PGM2, APOLD1, MAN1A1, KYAT3, NUB1, RAB6A, CAMKK1, LDHB, RMND5A, DUSP8, TTC21B, CHD2, TYRO3, TAX1BP3, CAV2, AUH, CBX2, ADCYAP1, ASXL3, LAMC2, HECW2, PXYLP1, KMT5B, C1GALT1, ETNK1, ZDHHC9, PCSK5, PTPN21, GLCE, ZBTB34, ENAH, TFIP11, NDUFAF4

Column: 12864_2019_5940_MOESM4_ESM.xls-microRNA_Target-Unnamed_2
Genes (980): FAAH2, MYCBPAP, SAXO1, CHST8, TPM3, EXOSC10, FAM3D, ATP6V0C, ABCD3, LGALS8, FBXL2, PIKFYVE, CABP1, LEPROT, SZT2, TRAF1, ILKAP, OTUD1, ACO1, MEP1B, ZNF319, P2RX4, ATP7A, RAB22A, NDUFB5, SCPEP1, UBE2Q2, CWC15, AHCYL2, GNB1, NFKBIA, MAOB, MDFIC, DDX17, CTSH, EMC3, BTBD1, PLEKHM2, WARS1, SNAP91, LRRFIP1, ORC4, MADCAM1, NRDC, WDR53, MDH2, FAM193B, MRPL30, SFXN1, NXNL2, NARF, NPY1R, MAFB, RPL21, DOK5, CHST13, CD48, DEF6, REP15, BAIAP2L1, ACSL1, CLRN1, IL1RAP, TPO, PBXIP1, HHIPL1, HOOK1, CLPS, DHRS7, TAF15, NEDD9, EPYC, SNN, PKIG, NUP42, APTX, CERK, EEIG1, HPGDS, TMEM60, NBEA, NTRK1, TAF1, PCSK6, INTS8, RPS27L, MLX, SLF1, ADAT2, TTC7B, TMCC1, SH3GLB1, SLC25A3, ZMYND8, RHOH, ATAD1, PSMB2, TRIM39, OGT, QDPR, NR0B2, SNX21, AMPD1, MAFF, AXIN1, INHBA, KLF7, DMRT1, NNT, FZD1, CRIP1, CMPK1, CRLF1, DNAJB13, RMND1, SRSF4, CILP, PSMC5, HMGXB3, IDH2, NONO, STARD5, TTC7A, CTSV, FASTKD5, ABITRAM, ATP5F1B, CNPPD1, VLDLR, PTPRE, MRPL15, MRPL22, PIK3CB, SMIM11, RIC8A, POLDIP3, KCNK17, PARD6G, CSTA, RALY, EGFL6, JMJD6, HSPA2, UBA3, PEX11G, STARD10, PLA2G12A, LMBRD2, LETM2, RXYLT1, ATP5F1A, SERPINA4, ARF6, BCO1, GRM1, NUBP2, NUS1, RTN4IP1, USP20, ATP6V1G3, STX8, EIF4H, CS, SH2B2, SNRPE, CDCA4, GSTK1, HDLBP, HPSE, SUCLA2, SLC7A2, FOXE3, NDUFA8, RPL27, UBR7, SETDB2, SREK1, TCF7L2, PPP6R2, SASH1, SNRPB, ANGPTL4, SPART, ALDH3A2, CCND3, NOXA1, KCMF1, ITPR3, SRP14, PM20D2, UQCRQ, ATP5MC3, SQSTM1, LATS2, REEP6, TSC22D1, MLEC, POLR2F, LDHA, M6PR, COMMD9, ADAMTSL2, DUSP15, OLFML2A, TSLIG1, TRIM2, KBTBD11, SNRPC, BDH2, TMEM181, CDK18, SETD7, MASTL, WASF3, RPE, PIGT, MGAT2, TXNDC11, UGP2, COTL1, MTDH, PPIL4, SMAD7, LRRC40, ABCB6, MTERF3, CTNNBL1, DHX37, DNAJC18, AGBL4, IL23R, ISLR2, HEXB, SETX, ISL1, METTL16, ABCC5, FGB, HSP90B1, CD69, GTF3C1, EIF4A2, TXNL1, STYX, WAC, RAP2A, MRPL50, ARRDC4, ITGB5, SDK2, SPCS1, KLHL40, PEX6, ATP6V1B2, POR, ASB14, SYNGR3, WBP2, SPTLC3, RAB33B, PIK3AP1, ZC3H12B, EI24, ZDHHC20, NXNL1, GGA1, PRAM1, TSNAX, PPA1, AMBRA1, RPL22, LRP6, ERP29, XPNPEP3, ZC3H13, SAP18, RPS16, GPR18, SPP1, CLTB, MTCH2, TPT1, AGTRAP, TPP1, LCK, COPS7A, NUDT21, ELK4, TMEM171, MPHOSPH6, PUM1, HPSE2, NUP37, SUMF1, SPCS2, NQO1, RPUSD1, SYNGR2, SLC13A3, GJA1, CALML4, SSBP3, CTNNA1, TAF5L, TIA1, UBR1, CYTH4, RPL35, MRPL23, HOXC6, GABARAPL1, RIN3, BHLHA15, CPQ, LDAF1, PSAP, POC1A, STEAP1, GPN3, CRY1, ACO2, GPR176, DHODH, LAMTOR3, ELMO3, STRADB, PHF6, CD99, MTOR, TDRD5, TMEM231, CFH, CTSA, HINFP, CEPT1, HSPH1, PHF2, HSPA9, PIK3R5, KCNC2, RHOB, MRPS28, SUMO3, TGM4, AMZ1, EIF4A3, IRF1, CHST14, PRORP, CYTH3, TF, GPM6A, RSPH1, RAB33A, INSIG1, TMEM183A, MIF, TMEM11, CENPN, ADK, EFCC1, CPSF7, ARPC3, PPID, BNIP1, NEMF, TOMM20, TMEM9B, RUNDC3B, CEP85L, TNFRSF21, JUN, PHLPP1, DNAH14, GUF1, TMEM50A, ZNF827, CCDC27, KGD4, VTI1B, FLI1, ETFRF1, HADH, ARHGAP39, SRP54, SOD1, LGMN, UGT8, MYL12A, HIRA, PARVB, YBX1, YTHDF3, RBL1, SGCB, RPL7L1, RAB29, SLC9A5, PHKA2, SLC22A2, DDX20, FLRT2, CPLX4, PIBF1, FSTL5, SGK2, VMP1, GSTA3, NAT9, RMI1, H3-3B, MAP3K1, IL17C, ST6GAL1, RCOR1, IL1B, EMC6, COMMD3, PLA2R1, NDUFAF2, CMIP, SPTAN1, IDH3A, ATP5F1E, CTTNBP2NL, MMD, PRR16, RNF38, MON2, SNX2, CCNE1, KLF10, ASTN2, BEND6, STBD1, PSMC1, PFKP, NDUFB10, NHERF1, WDFY1, INF2, SLC25A43, TTLL10, ANKRD13A, COL9A1, TERF2, COXFA4, ATP5MC1, MGAT5, ABHD5, PDCD1LG2, MDGA2, RGS3, MTPN, KDM4B, ATMIN, RAB5C, COX4I1, OTOR, DCAF1, PSMA6, DIS3, POLRMT, RPL15, PGRMC1, TBC1D20, PDE5A, LACTB2, PNRC1, SRSF1, PRDX6, VAMP4, NFXL1, RASSF5, FXYD6, GPR52, FBXW11, UBE2D1, CIBAR1, POLR2L, BLOC1S5, CCNC, PLEKHO2, PHB2, PACS2, SELENOW, PRR11, TNFRSF13B, ECI1, PHKA1, ZEB2, ANGPT4, FUT5, NFE2L2, SLC6A11, DNAJA1, TNS1, TTC19, ZNF593, SFSWAP, PSMB7, BACE1, HHEX, ITGB4, DNAL4, TRIM47, TPI1, THOC2, PPIB, SLC1A2, MPV17L2, CAPN8, AFG2B, RNF10, RAD18, TFG, NPC2, SLC25A46, B2M, ELK3, RBP7, MNT, ZBTB46, CKLF, AMN, MATN3, PABPC1, HSPA8, CDC20, ZNF622, LIPA, RMDN1, UQCRC1, RPS15A, RBM22, UPK1B, STOM, PSMB4, LAMTOR5, LTA4H, KBTBD4, MCCC2, PPIE, ACTB, IMMT, RSRC2, SLC23A2, PARP14, SOCS3, ATPAF1, POLR1E, ACAD9, MMP1, SERINC5, KCNJ2, PDE7B, LIG3, TRMT6, EPAS1, EXOC3, SCUBE1, CLCN7, UBTD2, HDGF, F10, CACNA1G, SCN2A, NANOG, ENPP6, SLC22A3, SMYD4, UBXN2A, MGAT3, NIPAL3, PSMB1, MINDY4, PEX16, GPSM2, PPP1CC, BFAR, NDC1, PPA2, ATF4, SYNPO2, WNT3, PYCR3, RPS26, MX1, KALRN, DCXR, MYL3, ZBTB20, AP3B1, DNAH3, MAP3K2, TNFSF11, MAP4, TNFRSF18, RXFP3, NFKB1, RPS27A, LMO7, WDR70, CROT, LZTS2, SCAI, MDH1, ATXN10, ABHD2, TMBIM1, ALDH2, SLC35B2, TMEM87A, MRPL35, HSP90AA1, CREBBP, TRAK1, NDUFA7, WASF2, COPB2, RLIM, CYB5R3, GJB3, ARHGAP31, BICD1, ANKRD60, DNAJC15, SLC66A1, PLEKHD1, PFDN2, PRPF19, CASP8, TRIP12, USF1, ANAPC15, RPS3, ERC2, ASS1, PDGFB, TSPOAP1, KCNAB2, GMEB1, DET1, DUSP7, DOCK11, SGCD, EFCAB5, KIAA0040, VAMP3, CEBPZ, CWF19L1, SIX3, BRF2, PLEKHA5, EIF2B2, KLHL42, PCYOX1L, CD274, CCT6A, PHACTR1, SLC12A4, ACOD1, HHIP, VWC2L, YWHAQ, SSR1, DNMT1, NCKAP5, GPR137B, DCUN1D4, TMEM59, LIMA1, CITED4, RBL2, SELENOS, SPO11, PCNA, LMX1B, AMPH, TRIM65, AURKAIP1, TMEM101, KIF16B, SURF6, ANKRD2, PTAFR, IL16, ANKS1B, ME1, LCN8, CDC50A, TBL2, AP3M1, CC2D1B, KIAA0319L, JADE2, ANKRD44, ACOT11, ZNHIT3, TP53RK, AP3M2, PDCD5, VCP, ATP5PF, FAM20C, RLF, MED28, TNFAIP8, MICU2, FYN, TTC3, MSC, MXD4, LACC1, SETBP1, ARVCF, GIN1, KIF14, HNRNPH1, MRPL20, RPL26L1, NEBL, BEST3, PLOD2, BLOC1S2, NSUN2, MLN, HMGCS1, MRPL58, PPCS, SMAD3, CLMP, SNX17, GPNMB, PBRM1, PRKCQ, ARL6IP5, HRH4, PITPNM1, DTD1, FAM174A, SRSF7, DENND4C, KIAA1614, ARSA, CLN5, PLEKHG4, KCNH5, NABP1, MAN1B1, CHRNB3, CCNI, TTC27, APCDD1, KITLG, SGTA, SKAP2, TNFAIP2, LSS, RPL36, FH, DHX40, TUBB2B, ERH, SLC16A3, ERG, DLL1, KIF2A, NDUFS1, CDC34, HFM1, HIBADH, CHMP4B, CYCS, CIRBP, SMC3, BHLHE23, B4GALT1, TSR1, GMFB, TEX9, XCR1, PRPF18, SGCG, FBP1, CEP112, RRAS2, ANTXR2, CNTN3, MORF4L1, SRF, VPS26B, CD55, SPPL2A, TUBB6, RUSC1, KIF13A, IL4I1, ZFR, RPS10, RBM25, SCRN2, SPRED1, ANXA1, CHMP2A, RELCH, CYB5A, CCDC14, CD81, ADAM33, DSP, NEMP1, ANXA6, SEC61G, MAP7D3, GRB2, EVX1, MTHFD1, MCUR1, PDGFA, STX18, ARHGAP12, TSKU, BLMH, PCM1, MRPS22, UBE2E1, ACOT8, SRPX, TBC1D7, ADIPOR1, PSMD3, CFL2, BTBD6, POSTN, RAB43, COQ3, DNAH9, RNGTT, PDP1, FNDC5, SLC75A1, ATG4B, CYP4B1, ATL2, MEF2A, IGSF6, HS6ST1, RUFY1, PDS5A, AMACR, TRMT1L, C8G, MEGF11, OTC, IL34, ADGRA3, HTRA1, TMEM156, RPL9, PANK1, ZXDC, SLC44A1, NAA30, TMEM38A, NFAT5, ICOS, CPA2, PAK2, GPC5, KIAA2013, KIF6, ACSBG2, RHOBTB2, MATR3, BET1, CHRNA9, SMARCD1, NCAPG, TAF13, UQCRC2, SEMA7A, MKRN1, SPI1, CCT5, NFIB, AGXT2, RPS2, EXOC6B, GATA2, TMEM86A, CYB5B, PUSL1, RPL38, RACK1, GLRX2, GTF3A, DAPK2, PGM2, TECPR1, VDAC2, SPAG16, TBXAS1, PIGN, PPCDC, RPL10A, AFDN, SRPK1, GCN1, RAB32, HNRNPDL, RAB11B, CAMK4, ARHGEF10L, LSM14A, PHKG1, EDF1, MPP1, EXOC6, RAC3, JMJD1C, HIVEP1, PIK3IP1, LCP1, MAP3K15, STX16, C4A, SUSD6, NF1, NEK10, AKAP17A, HINT3, GFOD1, RAC2, ACTL6A, RPS8, B3GNT9, RCN2, U2SURP, KDM2B, MEMO1, ASH2L, ASB10, CYFIP1, TXNL4A, SAT1, TMLHE, BNIP3L, SNX1, SLC35A4, ARL6IP1, NPTXR, ZNF703, ZDHHC7, FASTKD4, LHX5, PHLDA2, LCP2, MTX2, ZYG11B, NUP107, TMX2, RALB, ATP8A1, MRPS25, BRCC3, NFATC1, GMDS, NCEH1, CSTB, SLC25A5, EMC4, ZNF142, BIN2, TOMM34, AP4S1, PHPT1, UBE2W, GORASP2, NMNAT3

Column: 12864_2019_5940_MOESM4_ESM.xls-microRNA_Target-Unnamed_4; 12864_2019_5940_MOESM4_ESM.xls-target_blast-target_genes
Genes (115): UBE2W, MON2, ABCD3, SRSF1, PIKFYVE, TSPOAP1, SERINC5, VLDLR, RELCH, CYB5B, MATN3, UGP2, PDCD1LG2, PDE7B, AFDN, YBX1, BICD1, TBC1D7, SMAD7, FXYD6, SKAP2, RALB, ZBTB46, NBEA, INSIG1, APCDD1, SLC22A3, BNIP3L, RAP2A, NOXA1, LACC1, ARHGAP12, NFIB, PDS5A, KCNC2, ANKRD44, TSKU, FNDC5, DENND4C, BEND6, SGCD, UPK1B, PHF2, RIN3, WAC, SLC35A4, ZEB2, ARHGAP31, TMEM87A, CLRN1, KALRN, TMLHE, GPC5, PIK3IP1, PRKCQ, MLEC, RBM25, GMFB, HDLBP, ACSL1, YWHAQ, TMEM231, SETD7, SMARCD1, ERG, KCNJ2, ZYG11B, NPC2, WDFY1, ZMYND8, ZXDC, PLEKHM2, PTAFR, ATP8A1, PLEKHO2, STYX, PDGFA, NFXL1, EI24, NR0B2, SLC44A1, MAP3K1, TRAK1, PLA2R1, NFATC1, ATMIN, PANK1, GMEB1, SETBP1, PYCR3, ABHD2, PLEKHA5, RAB22A, PGM2, ZNF827, HNRNPH1, NF1, PHF6, MRPS25, YTHDF3, SPART, RPS27L, CALML4, MAP7D3, NAA30, SNX2, ANKRD60, CTTNBP2NL, TCF7L2, KIF16B, RNGTT, TEX9, KIAA0319L, DCUN1D4, RRAS2
